Gene lists read by software from the paper's tables and supplementary files (Rummagene). Names were converted to human gene symbols, whatever the organism studied; row order is not kept.

Genes (11): BRDT, CDC16, CIMAP2, COL4A2, MAD1L1, OBSCN, OSCP1, PYHIN1, SMOC2, TIGD7, ZBTB8B
Column: 13073_2025_Article_1559.nxml-Table_4-Non-DMRs_n_20; 13073_2025_1559_MOESM3_ESM.xlsx-Table_S3B-DMR

Paper: PMC12628973
